Source: Rummagene, which extracts columns of genes from supplementary tables. Genes are given as human symbols even where the study used another organism, and not in the table's order.

Genes (8): BCL2, IFITM3, GBP1, STAT1, FCGR1A, CD274, TLR9, CCL4
Column: main.nxml--Diagnosis_signature
Caption: TLR9, CD274 from the diagnosis signature were used for RF machine learning model implementation (**Table 3**)  dcRT-MLPA Gene signatures Good versus Poor obtained by pooling the study groups and the cohortsGeneGBP1FCGR1ASTAT1IFITM3BCL2CCL4TLR9CD274

Genes (6): GBP5, GNLY, NLRP1, IFIT2, ZNF532, MRC1
Column: mmc10.xlsx-Supplementary_Table_S8-Supplementary_Table_S8_Signature_Good_vs_Poor_obtained_by_pooling_the_study_groups_and_the_cohorts

Genes (22): CREG1, LTF, FKBP5, RAB13, CLMN, MTARC1, SNX3, TPST1, ADAMTS2, TCN2, IL15RA, LOXL1, RHBG, VSIG4, MPZ, PTK2B, LTB4R, GABARAPL2, ARSD, ITGAM, FLT3, CLEC4E
Column: mmc6.xlsx-cluster_1-Supplementary_Table_S4_Gene_identities_in_each_cluster_-_South_Africa_and_Indonesia; mmc6.xlsx-cluster_1-Unnamed_3

Genes (14): TRAF4, PAX5, FCRLA, CD79B, HLA-DOA, SNX22, BCL7A, SPIB, PNOC, CD79A, CORO2B, BCL11A, BLNK, NIBAN3
Column: mmc6.xlsx-cluster_2-Row_names; mmc6.xlsx-cluster_2-gene_name

Genes (22): PPP1R13B, USP11, SDR39U1, SRGAP3, SIAH3, ZFPM1, AGFG2, EXOC2, TSPYL2, CA5B, NCKAP5, THRA, GTPBP3, CCDC144A, SF3A3, PDZD4, FYCO1, SPOCK2, DDX24, ULK3, PTCH1, RNF216
Column: mmc6.xlsx-cluster_3-Row_names

Genes (23): EXOC2, SDR39U1, SIAH3, CA5B, GTPBP3, THRA, USP11, TSPYL2, LIX1L, AGFG2, SRGAP3, RNF216, SF3A3, ZFPM1, SPOCK2, PTCH1, ULK3, CCDC144A, PPP1R13B, PDZD4, NCKAP5, FYCO1, DDX24
Column: mmc6.xlsx-cluster_3-gene_name

Genes (39): HHEX, TLR1, RNF13, GMPR2, OSM, HSD17B11, CDC42, CETP, ARPC5, IFNAR2, ATG3, CYTH4, STX3, CLEC4A, AIG1, NPTN, JKAMP, GK, TIFA, CYB5R4, IL1B, SOCS3, ACTR3, IGSF6, APH1B, CHMP2B, LMO2, HCAR2, PIM3, HAUS4, UBE2A, PRDX3, RNF146, LOC124904411, HCAR3, GPR27, RELT, MNDA, MPZL2
Column: mmc6.xlsx-cluster_4-Row_names

Genes (39): RELT, LMO2, SOCS3, PIM3, CHMP2B, GMPR2, CYB5R4, RNF13, MNDA, AIG1, CETP, STX3, NPTN, ARPC5, GK, JKAMP, ACTR3, HCAR2, IL1B, OSM, CDC42, GPR27, PRDX3, RNF146, IFNAR2, TLR1, HAUS4, MPZL2, IGSF6, HSD17B11, APH1B, ATG3, UBE2A, HCAR3, CYTH4, HHEX, SEC22B, CLEC4A, TIFA
Column: mmc6.xlsx-cluster_4-gene_name

Genes (6): OCA2, TPH2, EPB41L4B, DKKL1, ERFE, PLA2R1
Column: mmc6.xlsx-cluster_5-Row_names; mmc6.xlsx-cluster_5-gene_name

Genes (31): SNX22, P2RX5, CD79A, AHNAK2, HLA-DOA, FCRLA, CD72, BLK, CD22, PNOC, GGA2, ICOSLG, TRAF4, NIBAN3, LARGE2, HLA-DOB, FCER2, CD79B, CORO2B, CNR2, BLNK, CD180, BCL11A, CD19, TNFRSF13C, FADS3, VPREB3, CD83, CLEC17A, SPIB, TCL1A
Column: mmc4.xlsx-outcome_SUN_grp_cluster1-Supplementary_Table_S2_Gene_identities_in_each_cluster_-_South_Africa; mmc4.xlsx-outcome_SUN_grp_cluster1-Unnamed_3

Genes (30): PDZD4, SMAD7, SOX13, KLHDC4, PTPRS, CD247, EXO5, RNF216, NCAM1, USP20, NUCLEOLIN, SPN, DGKD, ERBB2, CROCC, DAAM2, SDR39U1, FOSB, CALM1, CACNA2D2, CARNS1, THRA, SBK1, ABCA3, WBP11, BAHD1, GCN1, ANKS3, PLCH2, ESYT1
Column: mmc4.xlsx-cluster_2-Row_names; mmc4.xlsx-cluster_2-gene_name

Genes (10): MARCHF3, E2F2, BMP3, COBL, ADAM33, TPH2, MACO1, IL6, NCKAP5, SEC14L6
Column: mmc4.xlsx-cluster_3-Row_names

Genes (10): BMP3, CC2D1A, ADAM33, NCKAP5, E2F2, COBL, IL6, SEC14L6, MACO1, TPH2
Column: mmc4.xlsx-cluster_3-gene_name

Genes (17): SLC6A19, GAS6, CREG1, H1-6, IL15, TFDP1, MSRB3, NEU1, TMEM60, CLEC4A, SESTD1, GABARAPL2, PIM3, SMIM1, EPB41L4B, G0S2, H2AC13
Column: mmc4.xlsx-cluster_4-Row_names

Genes (18): CREG1, TMEM60, NEU1, CLEC4A, TFDP1, G0S2, H2AC13, H1-6, GAS6, MSRB3, CCL16, SLC6A19, SMIM1, IL15, EPB41L4B, SESTD1, GABARAPL2, PIM3
Column: mmc4.xlsx-cluster_4-gene_name

Genes (34): PTPRK, CTAG2, EBF1, ADAM28, LOC124903372, STAP1, ZNF717, GATM, BCL7A, SYTL5, CCDC191, MICAL3, DSP, CD200, BANK1, PIK3C2B, SMAD3, FCRL1, E2F5, COL19A1, GLYATL1B, MS4A1, QRSL1, AFF3, TSPAN13, PAX5, PCDH9, CR2, FCRL2, SYN3, ZNF532, LARGE1, RASGRP3, TSPAN3
Column: mmc4.xlsx-cluster_5-Row_names

Genes (33): FCRL1, EBF1, SYN3, GLYATL1B, ZNF532, CD200, TSPAN3, AFF3, GATM, PIK3C2B, RASGRP3, BCL7A, LARGE1, CCDC191, COL19A1, PTPRK, CTAG2, BANK1, MICAL3, PCDH9, PAX5, ZNF717, CR2, SYTL5, MS4A1, FCRL2, STAP1, QRSL1, ADAM28, TSPAN13, E2F5, DSP, SMAD3
Column: mmc4.xlsx-cluster_5-gene_name

Genes (20): NOD2, SLC12A1, PYGL, LOC400499, FLT3, KATNIP, USP3, BEND7, HEBP2, SERPINC1, ENTPD1, VSIG4, ALPK1, ITGAM, LYZ, PUS3, FKBP5, GALNS, NBEAL2, ZNF341
Column: mmc4.xlsx-cluster_6-Row_names

Genes (19): FKBP5, VSIG4, USP3, ENTPD1, KATNIP, PUS3, LYZ, ITGAM, FLT3, GALNS, SERPINC1, NOD2, BEND7, HEBP2, ALPK1, NBEAL2, SLC12A1, PYGL, ZNF341
Column: mmc4.xlsx-cluster_6-gene_name

Genes (28): PLK1, TPX2, TOP2A, TK1, DTL, PCLAF, CCNB2, KIF2C, CDC45, DLGAP5, MCM10, KIF18B, PIMREG, NCAPH, MKI67, CDCA2, CCNF, CENPF, CDC20, KIFC1, BIRC5, FAM111B, CDT1, RRM2, CDC6, KIF14, KIF4A, NCAPG
Column: mmc4.xlsx-cluster_7-Row_names; mmc4.xlsx-cluster_7-gene_name

Genes (6): FAM86B2, HTRA1, TRIM31, AP3B2, NPIPB8, AQP8
Column: mmc4.xlsx-cluster_8-Row_names; mmc4.xlsx-cluster_8-gene_name

Genes (19): AREG, BCL2, NLRP3, CASP8, TNFRSF1A, FCGR1A, ZNF331, CTLA4, TLR9, CCL13, STAT1, CD209, TIMP2, CX3CL1, TLR8, CLEC7A, GBP1, LTF, IL12B
Column: mmc11.xlsx-Supplementary_Table_S9-Supplementary_Table_S9_Signature_Good_vs_Poor_obtained_by_pooling_the_study_groups_and_the_cohorts

Genes (13): GP6, ITGA2B, ABCC3, TREML1, F13A1, ITGB3, EGF, CLU, PCYT1B, SPARC, SELP, ACRBP, PRKAR2B
Column: mmc5.xlsx-outcome_UNPAD_grp_cluster1-Supplementary_Table_S3_Gene_identities_in_each_cluster_-_Indonesia; mmc5.xlsx-outcome_UNPAD_grp_cluster1-Unnamed_3

Genes (23): SNX22, PLPP5, ABCB4, HIP1R, TUNAR, HLA-DOB, BLNK, TSPAN3, P2RX5, EBF1, LARGE2, CD79B, RABEP2, VPREB3, CYB561A3, C11orf24, CXCR5, CD79A, GNG7, CORO2B, TSPAN13, MYBPC2, CD180
Column: mmc5.xlsx-cluster_2-Row_names; mmc5.xlsx-cluster_2-gene_name

Genes (71): GPR141, KCND1, FPR2, MTF1, LAMP2, APH1B, ATP6V1C1, NIBAN1, GNS, TRANK1, RIT1, CASP5, STAT3, TOR1AIP2, SRPK1, GALNS, DENND5A, SLC71A2, CEACAM1, CETP, NECTIN2, ABCA1, ADAR, MXD1, KCNE5, GPAT3, MARK3, H4C8, AIG1, MGAM, MPZ, LACTB, CR1, SHOX2, ZNFX1, SPTLC2, CMBL, SEMA4D, H2BC18, SIPA1L1, PRDX3, H2BC5, PLXNC1, EIF4E3, F5, KIF1B, RALGAPA2, JKAMP, USP3, PTEN, HTRA2, WARS1, FBXL5, FRMD3, SIPA1L2, FKBP5, KPNB1, IL17RA, PSEN1, PIK3CB, FOXQ1, COP1, MTMR3, H2BC12, NBEAL2, MYBPC3, STAT5B, MAOB, ITPRIP, TUFT1, CHSY1
Column: mmc5.xlsx-cluster_3-Row_names

Genes (71): CR1, STAT5B, PIK3CB, CHSY1, SOD2, CMBL, IL17RA, SLC71A2, APH1B, FPR2, H2BC5, SPTLC2, CEACAM1, ATP6V1C1, SIPA1L1, USP3, SEMA4D, H2BC12, KCNE5, H4C8, RALGAPA2, TRANK1, COP1, TOR1AIP2, SIPA1L2, FOXQ1, F5, GALNS, MPZ, MYBPC3, RIT1, SHOX2, GNS, NIBAN1, ZNFX1, FKBP5, KCND1, MXD1, FBXL5, MARK3, FRMD3, CETP, KIF1B, DENND5A, SRPK1, MTMR3, JKAMP, AIG1, NBEAL2, LAMP2, PRDX3, EIF4E3, CASP5, PTEN, WARS1, LACTB, MGAM, PSEN1, ADAR, KPNB1, STAT3, ABCA1, MAOB, TUFT1, PLXNC1, ITPRIP, HTRA2, GPR141, H2BC18, MTF1, NECTIN2
Column: mmc5.xlsx-cluster_3-gene_name

Genes (53): LTB4R, LAMP1, APOBR, ANO10, RAB20, ATG9A, BCL3, MARK2, BASP1, STAB1, CSF3R, SLC25A44, ALPL, ARG1, DYSF, ADGRE5, LTA4H, PDK3, TMEM92, KIAA0040, SELL, PSENEN, MMP8, ALOX5AP, USB1, ITGAM, GSTK1, PEAK3, PIM3, FLOT2, SELPLG, RTN2, ITGB2, CAMP, NFE2, RASGRP4, FURIN, SNX20, EMILIN2, P2RY13, OPLAH, ACTN1, HLX, DOK3, LTF, ZFP36, TRPM2, ECE1, TAPBP, CXCR1, FCER1G, TRIM21, IFITM2
Column: mmc5.xlsx-cluster_4-Row_names

Genes (53): DYSF, LTB4R, ARG1, LTF, MARK2, CSF3R, IFITM2, ATG9A, ITGB2, ALPL, DOK3, GSTK1, NFE2, MMP8, BASP1, CXCR1, TMEM92, PIM3, LAMP1, RTN2, ZFP36, ACTN1, ANO10, ALOX5AP, SELL, ECE1, PSENEN, HLX, PDK3, APOBR, PEAK3, OPLAH, KIAA0040, LTA4H, FCER1G, P2RY13, EMILIN2, TRPM2, FLOT2, RAB20, SNX20, FURIN, IKBKG, RASGRP4, CAMP, USB1, SLC25A44, BCL3, TRIM21, STAB1, TAPBP, ITGAM, SELPLG
Column: mmc5.xlsx-cluster_4-gene_name

Genes (70): PRR12, POGK, RPAIN, PLCH2, USP36, AHDC1, TPD52, CNOT9, RPL7L1, BAHD1, ZNF418, ESYT1, TNIK, ZHX3, QRSL1, ZC3H12D, IVD, GLOD4, EIF5B, IL5RA, FOXP1, BRF1, RMDN3, NUP43, PRPS1, ACSS1, GATA3, G3BP1, TAF5L, JADE2, ATXN7L1, RNF216, TNPO2, TMEM94, ACACB, CYP2E1, ODF2, PTCH1, CBLB, RBM14, JPT2, MAP4, CARD11, ARHGAP10, CHD3, ZBTB4, ZIK1, METTL27, ST6GAL1, ADCY9, TSPYL1, PPP1R13B, BRD1, ZC3H14, NFATC3, DFFA, SETD1A, UBAP2, ZNF609, TBCCD1, CCND2, IFFO2, COLGALT2, E2F5, NFATC2, CDK5RAP1, GPD1L, URI1, ZNF395, INPP5E
Column: mmc5.xlsx-cluster_5-Row_names

Genes (71): GATA3, RPL7L1, RPAIN, SETD1A, INPP5E, LIX1L, GLOD4, ARHGAP10, G3BP1, GPD1L, CHD3, E2F5, NFATC2, TNPO2, ACACB, NUP43, IL5RA, TPD52, BRD1, ZNF395, CBLB, URI1, PRR12, ADCY9, ZIK1, BAHD1, UBAP2, ANKRD34A, METTL27, AHDC1, CYP2E1, USP36, MAP4, TMEM94, TNIK, COLGALT2, PRPS1, RBM14, CARD11, ZHX3, BRF1, TAF5L, FOXP1, POGK, ACSS1, EIF5B, PTCH1, NFATC3, QRSL1, CDK5RAP1, ZC3H12D, ZC3H14, DFFA, JADE2, IFFO2, ESYT1, IVD, ST6GAL1, ZBTB4, RMDN3, CCND2, ZNF418, TSPYL1, PPP1R13B, ATXN7L1, RNF216, PLCH2, CNOT9, ODF2, ZNF609, TBCCD1
Column: mmc5.xlsx-cluster_5-gene_name

Genes (11): RBPMS2, IFI27, COL3A1, TDRD9, RTN4RL2, TUBB8B, CCDC144A, PLA2R1, FAM86B2, KRT77, KLF15
Column: mmc5.xlsx-cluster_9-Row_names

Genes (12): COL3A1, RBPMS2, KLF15, PRSS50, IFI27, KRT77, TDRD9, FAM86B2, RTN4RL2, TUBB8, PLA2R1, CCDC144A
Column: mmc5.xlsx-cluster_9-gene_name

Genes (29): ERGIC1, CLCN1, GCM1, GAS2L3, CLEC4C, B3GALNT1, SYT2, H2AC14, SULF2, PACSIN2, SNRNP35, SLC22A1, HPN, MUC8, TENM4, NR1I2, SLC45A3, WNK2, PRKCG, FGFR3, SSPN, PRRT4, TCN1, ICAM3, DOK4, CXCL11, SLC7A4, DPCD, IL1R2
Column: mmc9.xlsx-Supplementary_Table_S7-Unnamed_1

Genes (20): MPZL2, CNIH2, CD79B, TANGO6, KIF14, TCL1A, AK7, E2F5, ACBD7, ZNHIT6, PARD6B, AKR1E2, BORCS8-MEF2B, SPIB, TUNAR, PIK3CB, PTGES3, DOCK7, PTGES3L, OXSR1
Column: mmc9.xlsx-Supplementary_Table_S7-Unnamed_2

Genes (144): BMP6, TLR3, EGF, CXCL13, IL23A, GNLY, MARCO, SEC14L1, TLR1, ZNF532, LTF, TLR10, TNFRSF1A, CD14, CCL11, CCL13, GATA3, TNFRSF1B, B2M, IFI16, TAGAP, GBP5, LYN, IL17A, PRF1, NEDD4L, GBP2, STAT2, IL2RA, RAB24, CXCL10, NLRP12, CCL5, OAS2, CXCL9, STAT1, GZMA, IFIH1, TLR5, FCGR1A, GAPDH, NLRP6, IL2, TLR6, TLR7, AIRE, IFITM3, IL4, NLRP3, NLRC4, CTLA4, VEGFA, NLRP4, IL6, CASP8, NLRP1, CCL22, IL7R, RAB33A, ZNF331, CXCR5, FOXP3, CD163, CAMTA1, IFIT3, IL15, RAB13, CX3CL1, CD4, TAP1, TNFRSF18, AREG, NLRP2, IFI44, TIMP2, CLEC7A, TWIST1, IL12B, NCAM1, TNF, GZMB, NOD2, MMP9, TLR9, TNIP1, IFIT2, ABR, CD3E, FASLG, CCL19, HCK, NLRP11, TLR8, NLRP13, TGFB1, CCR7, KIF1B, IRF7, BCL2, CCL3, IL1B, IFNG, LAG3, HPRT1, IL5, TAP2, IL22RA1, RORC, CD209, IDO1, FPR1, NLRP10, NOD1, OAS1, TBC1D7, DSE, SOCS1, IFIT5, OAS3, CCL4, TLR4, BPI, GBP1, GUSB, IFI44L, NLRP7, MRC1, CD274, TGFBR2, SPP1, IFI6, IL12A, IFI35, TBX21, CCL2, MRC2, IL9, IL13, IL10, ASAP1, CD19, TLR2, CD8A, SLAMF7
Column: mmc3.xlsx-Supplementary_Table_S1-Unnamed_1

Paper: PMC9297076
